Paper: PMC10123531 (part 8 of 9)
Gene lists read by software from the paper's tables and supplementary files (Rummagene). Names were converted to human gene symbols, whatever the organism studied; row order is not kept.

Column: NIHMS1874945-supplement-Table_S6.xlsx-SOX2WTvsKD_DEgenes-hgnc_symbol
Caption: 0.001 and ns = not significant based on two-tailed Student’s t test. See also **Table S6**
Genes (805): BCORL1, CACNB2, EMID1, ANO9, GPT2, ZMAT4, AGFG2, ALKAL1, AGPAT4, TAC3, EPHA8, TESMIN, ADCK5, IRS4, DCLRE1C, KCNAB2, ZNF296, PID1, SPP1, EMP2, HES1, CABLES2, SCML2, STOM, WNT10B, NEXN, CYS1, NGEF, RBM43, PSKH1, STC2, MITF, ZNF268, KLRG1, TNNT2, TBC1D9, BACH2, ZNF143, NPPC, MSRB2, TAPT1, PRDM10, NOCT, COL5A1, SVIP, POMK, CACNB3, PLIN4, LMF1, NRG3, SLC35C1, SLC68A1, TMSB15A, BGN, DNAAF9, FAAH, MBNL3, UPP1, DDIT3, KLF4, BNC2, NFASC, SLC7A5, NECAB3, SLX1A, BANP, SERPINI1, COLEC12, DUSP6, MYT1, FNIP2, VIPR2, ZSCAN30, ATP7A, TMEM178B, SERPINA5, REM2, ST7, PRTG, ETV1, MCOLN3, FBN1, OSBPL5, PTK2B, ANO4, BCL2, SYN1, CERK, ZNF248, ZBTB21, SCHIP1, RASA4, DYNC2I1, NRP1, ZBTB20, LGALS12, GPR3, PCDHB6, PLD5, CCBE1, POLR3G, CD86, PCDHGC4, ZNF117, ACCS, SAMD14, CHST7, MLXIPL, ST3GAL6, APCDD1, ANPEP, SUSD1, LTBP3, KANK4, ARHGAP40, MAP2, VAMP8, MYO1E, SCUBE3, MMAA, ALYREF, FOSL2, SRSF12, MAB21L4, ATF5, GDF3, MEGF10, CDHR1, FAT3, PREX2, SMOX, ANKRD13B, ADAMTSL4, PPFIBP1, BST2, MTCP1, WDR43, INSM1, MT-ATP8, APPL2, SH2D5, CEBPZ, ZNF425, CTDSP1, BBC3, ZNF479, ULBP1, C21orf58, AFG2A, TIGD5, LOXL3, TEAD1, EVX1, SENP1, ALAS1, KLF11, NECAB1, ADAMTS2, RRP1, LCMT2, TRPM3, PLAAT3, TRMT5, MESP1, DKK1, VIPR1, ACHE, PODXL, BMERB1, KCNH4, PLEKHA7, GDAP1L1, PTH1R, RBM12, VIL1, AARS1, ARL11, ENPEP, DNALI1, CNKSR1, PARM1, RASAL1, KIAA0319, ANXA2R, PUS1, ZBTB1, TUSC1, RBAK-RBAKDN, NKD1, ZNF703, FMNL3, HEPH, TMSB15B, ASF1B, FAM43A, PREX1, WLS, FLT1, LEFTY1, EOMES, ASAH2B, TLCD4, HBA2, PLXDC2, HGSNAT, HLTF, PGBD5, IER5L, ETFRF1, STIM1, WDR17, ADCY6, MYB, MXD4, GALNT18, ADCY8, CFAP95, PCSK9, PCDHB8, SRR, LYST, ZFP90, CCDC92, THNSL2, PCK2, ERAP1, ZNF10, TBC1D23, MIXL1, PRRT3, NPY1R, NFE2, GRK5, PTPRD, GRAMD2A, PPP1R1B, BRINP2, NBPF20, SH3BP5L, DPPA5, DCLK1, SYNPO, GPX3, TTC19, APLNR, HRK, LCN10, PDGFRB, IFIT1, SELENBP1, TGFBI, ENOX2, CD40, PIM1, EFEMP2, ST3GAL1, FILIP1, NMNAT2, SPIRE2, PDZD4, LPIN3, PALM, RHOBTB2, PCLAF, BCHE, ZFP36L2, TSPYL5, ACOX3, TTC39B, ZBBX, HRH3, TMC4, CYP2R1, ATP8B3, IRX2, PRICKLE1, PNMA2, COL9A2, MRS2, CA4, SH3PXD2A, PHOSPHO2, PAX5, SEMA6C, ADGRV1, ZNF605, AHR, TIE1, PGAP1, RHOV, KHDC4, CDX1, OAF, INHBE, GAL3ST1, FABP5, MMGT1, CENPQ, ACVR1C, SCAND3, SNAI3, EMX1, UTF1, HPN, STAT5A, MSC, MT-ND6, CENPB, ARSI, ESYT2, COL5A2, BAHCC1, MEF2B, EVA1C, DPEP1, TEDC1, CRTC1, COL4A5, DNAH6, USP28, YJEFN3, OVCA2, FZD2, CAPN13, PIEZO2, PADI3, SUN2, STC1, SEMA5B, NTN1, MID1, SNTB1, YPEL3, CD8B, ANKRD33, CHPF2, SYT15, LMCD1, EDAR, SLC9B2, RNF144B, LEF1, ZNF135, PWWP3B, UBLCP1, SERPINB9, ARL4C, PTCH1, PLK3, JAKMIP2, IGFBPL1, IKBIP, LZTS1, HMGCL, MT1X, HTRA3, MAN1C1, PNPLA5, CNTRL, ADAMTS4, MEIOC, CDH11, ZDHHC22, SURF4, HERPUD1, CCDC110, FBXL16, OLIG2, RASL12, TRIB1, SLC10A7, TMEM64, PHLPP1, CATSPERQ, PPP1R3E, ENTPD8, MOB3C, KCTD21, CCDC71, PPP1R12C, CPXM1, FGF2, PITPNM2, GPRIN2, CLDN4, FAM53A, NPR1, TMEM144, INA, TSPAN11, CLHC1, SLC47A1, KCNN2, ARRDC2, ZNF470, ASIC3, FOSL1, NEURL1B, C1orf122, KITLG, PPP2R5B, MMP24, CCNA1, SLC6A7, MAFF, DDX25, TRPM2, CAPN7, EPHB6, FGD3, NFATC4, GADD45B, LRFN5, NOXA1, GALNT3, SMPDL3A, FLRT3, ADGRG5, DYNC2LI1, ZSCAN32, PIGP, TCEA3, HPSE, POFUT4, ANGPTL4, FZD6, SLC9A9, ALDH5A1, FAM149A, SH2B3, KCTD11, COMMD3, PCDHA13, GDNF, MARCHF3, ITPRIPL2, HES3, ATP10D, COL6A3, CCN2, KNDC1, A2ML1, DOCK4, DTX2, B3GALT6, LIN7A, BMP2, ZC3HAV1, NKX1-2, CHRNA5, VASH1, B3GALT5, TSHZ3, PRRG1, GALNT16, E2F8, PCDHGC5, CCDC172, CORO6, IGFBP5, MOB3A, PPP1R15A, SESN2, MAP10, PRRT2, LAMB2, ZNF786, TST, CSAD, UBE2QL1, TET2, VAMP5, PON2, GRPR, DNAJC2, B3GLCT, NUCB2, PCDHAC1, MFSD1, HS3ST1, TMEM200A, ST8SIA3, B3GNT7, FIGNL1, CDA, EXO5, NANP, TRIML2, CAMKV, COL13A1, TNNT1, MAPK11, CSPG4, ZNF503, DPYSL3, MINDY3, HIC1, SOX2, MFSD6L, TENT5B, SHISA3, JPH1, HOXA1, PCDHAC2, MYCT1, NAV1, SPRY1, FAT4, PLPP3, SOAT1, DACT1, STARD5, C1RL, PLCB1, LRRN2, ARHGEF17, NOTUM, PIK3R1, CATSPER2, TOR4A, GDA, SLC7A11, C1S, PNP, TMEM88, BAG6, SEC31B, EPB41L4B, ACSF2, DDIT4, CHAC1, AUTS2, SNRPN, HSPB8, SPRY4, GPRC5A, NEURL1, EXD3, C12orf75, VGLL3, PVALB, DISP1, ZNF783, FAABTP, GLIPR2, ACBD7, VASH2, NR0B1, TBX3, ARPC4, ACP2, PCDH10, FAM47E-STBD1, LRRC4C, TCEA1, GDAP1, SLC1A1, C1QTNF6, COQ9, TUBB3, ENTPD1, KIF19, SP6, JPH2, ZNF385A, IFITM10, SKOR2, LMOD1, NPY5R, CLMN, ARC, CHIC2, CADPS, TACR1, MYORG, ADAMTS16, MAEL, ZNF34, NSG1, AEBP2, GSTM3, PDK2, PHC2, PKNOX2, SCNN1B, RIPOR2, PITX2, THEM6, SEMA3E, TTC3, HPGD, TRPM7, GINS4, IDH2, SLCO4C1, SFXN3, KDM4A, HPS6, KIAA0408, MT-ATP6, CACNA1B, BCAT2, MSX1, ZNF629, SLC1A2, PRODH, LEFTY2, G0S2, FGFR2, KDR, B2M, KIF26B, ANKRD6, TBXT, PLAAT5, CUBN, ALDH1L2, TNFRSF10D, JMJD1C, COL11A1, ARID5A, FAM163B, VAT1L, ZNF442, SFRP1, NRSN2, GPR39, MCF2L, ADM, MT1H, PPEF2, KIFC3, ZNF165, JAKMIP1, RASAL2, LRCH3, LARP7, GEN1, KCNJ8, CARF, CDX2, ARHGEF25, ACRBP, AMIGO2, WNT5A, VSTM2B, MAU2, MEIS3, PRR15, TXLNG, ARHGEF39, MYC, ZNF454, RASGRF2, CES3, ZNF747, HRC, CCL26, ASTN1, PLPP1, PLIN5, LGALS1, FLVCR1, STRIP2, GNG7, CA12, HERC3, DEPTOR, SLC16A10, SNURF, METTL4, DACH2, MACROH2A1, ATP1A3, AFF2, GATA4, SMAD5, RND3, FOXO3B, ANKRD49, SLFN5, KDM5A, ARSD, DNAJB6, PLSCR1, BTN3A2, RAD17, SETMAR, GRIA4, USH1C, ABCC6, UPK1A, ZNF436, SCML1, IFI27L2, GSN, ITLN2, SPON1, SNCG, CCAR1, GTF2I, MAP7D2, FZD10, SH3KBP1, UBE2J1, NCR1, CREB5, DENND2A, FGF17, EMILIN1, STX18, ATF3, GPR162, TLX1, EPS8L1, MT1G, MAGEA11, CD79B, EPB41L4A, PLPP7, U2SURP, HEYL, PTPRN, CLDN1, DUSP10, GULP1, LRRC47, BTBD9, TMEM132B, CLIC6, CIMAP3, YPEL1, ATP2A1, ABCG1, HAPLN1, MGST2, GMPR, SULT1C2, RASA4B, CASD1, L3MBTL1, PSAT1, WBP1L, ID2, NSUN3, TMEM151B, CDX4, TGFB2, SSH1, CKLF, IMPDH1, FIGNL2, BHLHE41, FXYD6, FBRS, MLLT3, PPM1N, SLC16A3, EPSTI1, RBM44, RASGRP1, RASL11A, SOX8, ARPIN, VIM, PABPC4L, ADCY2, TRIM66, GABRA5, CAMK2N2, SPA17, MT-CYB, CLDN19, TLE1, KRCC1, GDF15, UGT3A1, RGS2, PIPOX, IGIP, TIMM23B, TRIM73, KIF17, ABHD11, PHC1, GADD45G, RAC2, TRPV4, TMEM158, NYNRIN, MANEAL, ANXA1, STRA6, CHODL, S1PR1, LRRC4B, TAP2, NIBAN1, ELF3, GCK, IDUA, EPHB1, KIRREL2, SEMA6A, VASN

Column: NIHMS1874945-supplement-Table_S4.xlsx-Day0_BCAT_peaks-Gene_Name
Caption: summarizing SOX17/β-catenin interactions during the DE-mesoderm cell fate decision. See also Figures S3 and **S4**
Genes (595): NEURL3, NPPB, ANKRD33, SMAD7, PCID2, SGSM2, RPS27L, ARHGAP27, CHD6, SFT2D2, FZD10, ERC1, NPR1, ARHGEF4, ACTG1, SELENOM, SLC29A2, RHOV, KCNH1, ALDH2, DGKZ, ZBTB7C, SH3BP4, GRM4, OSBPL9, BRWD1, TMEM63A, GNG10, MEX3D, ZNF423, DNAJB2, B3GAT1, MAPK12, CEBPB, PIF1, DMRT3, USP32, NHSL3, ANO1, KCNQ5, EMID1, PTH1R, EOMES, NRG1, SP8, PRPF40B, ETV5, EPN1, MYO1B, ALDH3A2, N4BP3, LIAS, BCL2L1, VANGL1, GPR160, SEMA6B, FADS2, FMN1, FIGNL2, FBLIM1, PKP1, LIAT1, SPR, ART5, HK1, HES4, PHF19, BAHCC1, VAV2, ARHGAP22, RNPEPL1, LRRFIP1, STX2, CORO2A, BCAS4, SLC2A1, PRIMA1, B3GNT7, SPI1, CYP46A1, GGACT, L1CAM, SHLD2, VPS51, ADGRL3, POU5F1, EZH2, NEFM, RPRM, PAGR1, FXR1, SS18L2, GPR39, CSNK1E, GSG1L, GRIFIN, ZBTB16, CMTM8, SCGB3A1, SLC31A2, ATP9A, ZNF554, GRIK4, CMPK2, RGS10, VWA2, ANPEP, KCNF1, NRXN3, SNX9, FRMD4A, PTPRG, MLPH, NFKB2, HAAO, LIN7B, SFRP2, SYT8, UNC5D, USP10, ORAI1, MPPED1, DLG5, SGSH, DHCR7, TRABD2B, NUAK1, SUSD6, NOXA1, KLHDC7A, RCOR2, GAP43, ANP32A, PLEKHO2, IL17D, CNN2, SPSB1, CDC42EP4, KISS1, RASAL1, RHOBTB3, HIVEP1, TMEM242, HPS6, RHEBL1, DIDO1, PTGER2, TMEM129, DDIT4, ZNF648, POU3F2, ADGRB1, FAM178B, BAZ2B, KMT5C, PTPN3, BCL9L, LCN15, SMARCD3, VPS37D, EPCAM, HPCA, SPAG6, TRIOBP, THTPA, PAQR3, TMEM59L, CTDSP1, SBK1, NCMAP, PEX5L, RARA, ADCY7, ADGRA2, CAMKK1, SPSB4, PALM2AKAP2, FAT1, CTBP2, NDST2, KHDC1, MGMT, SHKBP1, PYCR1, MTCH1, GLIPR2, NEDD4L, ARHGAP23, MTFR1, SLC29A1, PYGB, RAB26, UBTF, PARP3, ZFP36L2, JUND, GAS7, CBX7, ANLN, TMEM259, DGKH, DUSP6, GALNT7, CYP27C1, RNF17, FLT3LG, SHD, ADRA1B, GLI1, STK25, HES6, ZNF853, CABP1, ID2, TOMM7, CDKN2A, NCOA4, MYCL, URGCP-MRPS24, NKX2-6, SLC2A4RG, IDUA, CMTM6, LARGE1, CYP1B1, CCDC93, FERMT2, AACS, EFNB3, FZD1, FABP6, PIDD1, MYO6, DEGS2, PPARGC1A, UBE2C, UBR5, MCAM, IBA57, CRX, TBC1D13, PIP5K1C, KDF1, FYN, PDLIM3, MELK, FLOT2, APC2, RAB10, NTNG1, KANK2, ELFN1, TMEM200B, FBXL7, GPRC5C, HEBP2, PIKFYVE, FGFR3, MTA3, GALK1, CYREN, SOX17, C6orf132, BARHL1, SYDE2, PPP1R1B, SH2D4A, ACHE, PRKCG, TLE5, GPC1, SCRG1, PLPP2, CFAP92, SHF, CDKN2D, CP, COBL, ACSM6, UBE3C, VARS2, MAP4K5, SKIDA1, LGR6, SIPA1L3, DRD3, PTMA, EXOC7, TENM3, CXXC5, ZMYND15, HDDC2, HDAC1, PTPRS, TTC24, DPF1, MYOZ3, PIK3CD, PTPN6, ATG5, KANK4, PERP, LHX4, CCDC92, MYC, CDKN1A, BCL11A, LACTB, MAD2L2, ZC3H4, LNPEP, NR4A1, SH3BP1, CASZ1, CIC, SP7, SLC12A4, BDKRB2, TMEM120B, IFNGR2, SCNN1G, RASSF8, THRA, ZBTB7A, LENG9, TRIM71, BDH1, WDR86, FLOT1, LINGO1, RASD2, POU3F1, DAPK2, FA2H, KCNC3, ARHGEF18, ASCL5, TMEM217, ATG4D, CTF1, LDLR, ZBP1, LARP1, NENF, GSTP1, ZNF579, MYOF, LHX2, TMEM9, ATXN1, MECOM, TIPE1, PLXND1, COL23A1, PNPLA3, CCDC8, PRRC2B, ISYNA1, CHRNA1, PLEKHH1, ANKAR, DIPK1A, DNAJB1, GRHL1, RAPGEF4, AMER3, KLHL5, CRYBG2, CTXN1, REX1BD, LAD1, TMEM17, RAPGEFL1, JAM3, GRID1, MYO15B, TPRN, UBFD1, DAG1, KDM2B, HAS3, LMO7, ABCB10, DYRK1B, BICD1, NPBWR1, KLF13, CAMTA2, JOSD1, C13orf42, CHN1, ZC2HC1A, RUFY1, ITGB1, CIAO3, IGFBP7, LCNL1, TP53I11, PLCD3, SEMA3C, SFTPD, SERPINB9, OCLN, TMSB10, RPRML, GMEB2, PTPDC1, NRARP, C15orf61, PPA2, TMEM52, LONRF1, SLC16A10, RAB32, PTPRM, TMEM18, DEXI, TACC3, CD82, FKBP8, TMEM38A, ODF1, GAL, HOXC11, TCF7L1, CPSF7, LHB, UBALD1, LHPP, SLC39A13, TEX44, SLC25A42, FBLN1, CSPP1, NSD1, CFAP99, SMTNL2, FGFR2, NETO2, SEMA4B, IGDCC4, PPP5C, ROR2, GAA, TNRC6A, TRIB1, NTMT1, HCFC2, HES1, DAB2IP, URM1, AP5B1, CTNNB1, RORA, C17orf67, PCIF1, CDKN2C, SOCS3, SNX21, H1-1, MGA, PXDN, ANKRD6, ACOT11, PPM1K, VPS13A, ENOSF1, DOK4, BDNF, TMEM263, NEUROD2, TSPAN18, UBE2D2, MBOAT2, HERC6, PDE8A, MYLIP, TNK2, PIK3R3, TCAP, BEST1, MC1R, KLHL32, OGFRL1, FAM110A, ARID3A, COL6A2, MCOLN3, WEE1, ZBTB39, IL17RD, NSG1, SLC19A1, STMN1, BRSK2, SALL3, RPS21, RASSF3, ETNK2, STON1, ZNF618, ANKRD9, CORO2B, LOC102724652, NPBWR2, PLEC, PRDM11, ARRDC1, SCNN1A, GATAD2A, SIPA1L1, TOB1, RBP1, CDH22, MYO1D, KLK15, LPAR1, TRMT9B, SH2B3, SMAD6, RBBP8NL, ABCB6, AP2M1, ELF2, IGF2BP1, CDC25B, AKAP12, CDH4, IL4R, KEAP1, PATJ, SNTG2, REPS1, MYBPC2, IRF1, ROM1, BZW1, IER2, FASTKD3, RASA3, SPTB, KCNN2, SDCCAG8, SKIL, MPP3, PPP4R1, HTATSF1, SLC22A7, AXIN2, DUSP1, LRP10, DBH, FGF1, HOMER3, DISP2, NIBAN2, SERPINE2, DMRTA1, MCTP1, MAP2K7, GNAS, EOGT, FZD7, PPL, B4GALT3, PLD1, TPM1, UBTD2, CUX1, PDCL, ZSCAN1, GSS, NDUFB7, TSPAN9, ILDR1, APBB2, ANKRD65, ITPR2, IQGAP2, L3MBTL4, GAS2L1, TNFRSF14, CDCP1, LMX1B, FUOM, UNCX, SPIRE2, BRF1, ADGRL1, XRCC2, KCNK4, METAP1, GIPC3, R3HDM4, EPHA2

Column: NIHMS1874945-supplement-Table_S4.xlsx-Day1_BCAT_peaks-Gene_Name
Caption: summarizing SOX17/β-catenin interactions during the DE-mesoderm cell fate decision. See also Figures S3 and **S4**
Genes (2235): RAB5C, URM1, SCUBE1, XKR3, RBM19, MYOF, CDH4, CTSO, TNS2, OR10AD1, TEX51, EGF, PTPRS, ZBTB38, ZMAT4, KDM4C, RALYL, EPC2, CCDC92, SEMA3C, SEMA3D, RAVER2, TACR2, SOX5, RNGTT, SCTR, TAL2, ANKH, ACKR1, FYN, PCDH10, ENTREP1, KREMEN2, SOX3, NXT2, IER2, TLK1, KCNV2, STX8, SHISAL2B, MCF2L, C10orf105, ANKRD1, TPST2, KEAP1, UTP6, MLN, KHDRBS2, GHRHR, KCNAB1, RAB12, MCFD2, CLXN, MRO, USP2, FAR2, ERCC6L2, SYT13, PLEKHG6, CXXC4, ERBB2, CAV1, IKBKE, ASIC2, ADD1, PHF21B, MAF, SCN5A, SST, TOX2, ITCH, TMPRSS11E, CFAP77, SCGB3A2, FSIP1, MEOX1, OLFM3, TLE6, TMEM120A, OCSTAMP, BCL11B, PLEKHA6, IMMP2L, MAPK10, PPFIBP1, DYNLT5, RNASE3, SPRED2, PTPDC1, SCN2A, PAPOLG, ATP7B, PGS1, TSEN15, CXCR4, DYNC1I1, JAK1, ACBD3, RPRM, SRRM4, ARAP2, SIPA1L3, ZFP36L2, LBR, PRDM5, DNAAF10, LRMDA, CLEC18B, SYT6, DUSP4, YWHAQ, ZNF366, USB1, PSEN2, SAMD3, LYZL2, WFDC3, PABPC4L, TACC2, RND3, XPO6, SPATA13, SERPINI2, NEDD9, CDH18, FGFBP3, ATRNL1, FUT9, ACOXL, CPZ, FGFRL1, KL, WSCD1, LGALS8, MSMB, STC1, LRRCC1, SLC16A5, JPH1, SLC35F4, MFAP4, KCNK9, PDCD6IP, ADAMTS18, APP, AKTIP, MAFB, NDUFV2, OR5H15, GPAT3, SCAPER, TCF4, ZNF277, NHLRC3, LGALS9, SLC2A10, PINK1, ZNRF3, DPH6, RP1, DKK4, SIX3, NRP1, VSNL1, CTBP2, HYCC1, ITGA9, KMT2A, STAG1, ATP8B4, SLC47A1, BDH1, FAF1, PARS2, FAM3A, AGPAT3, RYK, MAGEB10, VWC2, B3GNT2, DNAJB2, CACNA2D3, SMAD7, GPR176, NRROS, HCN1, RBP1, KIAA1217, KITLG, BMP2, PCGF5, F3, DCLRE1C, EFEMP1, AJAP1, PLD1, IYD, MTFMT, ERC2, STT3B, FMN1, EPHA2, ITGA4, P3H2, RBM20, RNF180, MEGF9, GRHL3, NUDT12, GLI3, OCEL1, C19orf12, ZNF460, MRPL46, HDGF, UBE2NL, ZFHX3, MN1, ZNF564, FOXA1, BTG3, GCKR, GPR173, PDCL2, HAPLN1, FRAT2, PAX2, CCR5, MTAP, CYTH1, CCT6B, STRIP2, TENT5B, ENPEP, CCR7, DDAH1, ZNF395, SALL2, TEX101, FGF16, IFFO2, HOXB13, MAP4, IFI6, DGKD, IFT57, CHST6, SHOX2, SHROOM2, PIK3CB, NRSN1, WNT3, RNF112, THUMPD2, LRRN2, SGK3, HPSE, CRABP2, CPT2, FAM53B, ENPP1, KIF2A, SLC7A8, BAIAP2L1, NR4A1, AMHR2, MGST1, CCZ1B, CREM, RPS13, AK4, OSMR, PRMT2IP, NDRG2, FGF12, CCND3, ABCB5, DLG2, UGP2, SULF1, MYT1L, CFAP144, RAG2, SLC1A7, GTF2A1, OPA1, TSKU, RYR2, COL11A1, ZNF839, CXCL12, FZD10, UBA1, SLIT2, BTBD3, DUT, CFAP58, VSTM5, NRXN3, PRKAG2, CNTNAP4, SAYSD1, TIFA, SPSB4, ARHGAP42, B3GALT1, AP1S2, TREM2, ACTR2, USP25, GPR139, DUSP10, HHAT, LRFN5, SEPSECS, CCNY, REG3A, TRHR, PRL, ST6GALNAC3, CYRIA, SPATA18, XKR9, CDC50B, STX18, AXIN2, FBXL14, KCNJ6, ZNF519, NRG1, NOTUM, PREX1, NTM, OOEP, TMEM272, LRRFIP1, HABP2, PBOV1, ADARB1, ERCC1, CKM, FAM228A, PRELID2, CREB5, PLPPR4, TMCC1, RSU1, GSE1, TNFRSF25, PTCH1, RGMA, NOL4, GPRC5C, NSMCE3, ARSG, CRISPLD2, ETFB, FAM47A, PRKCA, NRGN, MZT2B, TCF7L1, GRIK2, ZCCHC2, SP8, AKT3, HNRNPD, NODAL, TXNL4B, PICALM, PMFBP1, MBL2, AUTS2, PDE8A, NCOR2, TACR1, KRTDAP, DNAH14, SEMA5B, TRMT5, NARS2, PLAC8L1, SCYL3, SLC36A2, DHRS7B, FAM124A, CD99L2, HSP90AB1, SLCO2A1, PEX5, MCM6, SLC14A2, CST5, LMAN1, CAPN14, CCL1, ME1, RASAL2, CADM2, SMYD2, FAM180A, PDE4D, FGFR3, PRDM9, MGAT4C, PIWIL4, GABRP, ARX, CLEC16A, SLC16A14, WNT5B, NKX6-1, LY9, PPP2R2A, CNTN3, NKAIN3, RANBP6, PIEZO1, SND1, MYSM1, RXFP2, C18orf63, AHI1, GREB1, NTRK2, NEBL, GABRB2, GPR26, FRS2, TRIB1, CCL28, ADORA2B, FUT5, EMSY, NRCAM, TMTC2, TMTC1, ZFAND3, FAM13C, B3GAT2, NOS1, CFAP410, ARFGAP2, RREB1, KLHL26, UBALD1, MEP1B, DCAF5, PDE11A, AP3B2, GRIA1, SHISA3, KIFC3, ALK, MCC, A2ML1, PRSS48, PCMTD1, MRPS10, NAA30, QPCT, PAPLN, CNTN1, EIF3K, XIRP2, MANF, CATSPERQ, CYP1B1, GAB1, TFG, SMARCE1, CABP7, MAN1C1, SLC20A2, NHLH2, NPHP4, LDLRAD4, ZNF563, EFNA5, HEXB, SP2, DOCK8, ZDHHC2, VGLL2, TMEM154, ABHD12B, AMER3, DIPK2B, ERICH2, HEXIM1, MTF2, BICD2, HPN, CDK10, STRIT1, B3GALT5, SHANK2, SHROOM4, LRIG3, CFAP54, RAB14, PHACTR2, AXDND1, HNRNPA3, TSHZ2, FRZB, SOX17, CLINT1, TBX4, BLOC1S4, PTER, PACSIN2, ANK2, ILDR1, KCNH7, ARSI, JADE1, ACSL5, UNC5D, ANGPT1, SHISA9, BEAN1, MGST2, NOXO1, MIOX, STAM2, IL36R, VDAC2, ARL14EP, SLC6A1, ANP32A, CEACAM1, LIMK1, PLBD2, KLF4, SPRING1, TBL1Y, CLDN23, PLEKHH2, TIFAB, HUS1, PLS3, FGF1, NRXN1, KLHDC7A, SGMS1, FABP5, MBNL1, PLPP7, ARL6IP1, CTNNB1, NXN, SLC22A1, PEDS1, VAMP8, RHOBTB3, PRRC2C, ZNF18, ASB14, ABCC12, MSX1, TUBB2A, SMARCA5, CDK5RAP2, PPP1R37, NR5A2, EPHA3, SLC27A6, FIGN, MLLT10, CPXM1, ZNF436, BANF2, SRRM3, CFAP20DC, ARHGAP32, CXXC5, PLAGL1, GRM1, MYO10, RTL9, ZDHHC17, S100A6, NAV2, HOXA1, KCNN2, AAGAB, NFU1, MCM5, RAB20, SIPA1L2, AUNIP, NEK10, CD28, BCL11A, TIAM1, F2RL1, JAKMIP3, FOXC1, TESPA1, PACSIN1, TTC29, ATXN7L1, CDH7, ZNF846, TPCN1, ADAMTS6, MIS18BP1, WDR1, GNAQ, PAPPA2, TSPAN5, ADNP, BARHL1, PITPNM2, C8orf58, ANKS1B, TIMP3, PLAUR, PRKCQ, MX2, GATA4, ABCA4, TGIF1, FZD7, ZNF521, RAB32, CCNG2, ISX, HMCN1, ATP4B, PIM1, EIF4G3, TIGD4, UBE2D2, RNF217, GRIN2B, LRRC1, WBP1L, RASAL1, PID1, C10orf90, VKORC1L1, HHIPL2, PUM3, CPLX2, GPR32, RBPMS, GNAZ, RIMS1, PITX2, DAB2IP, TRIM36, CHD7, CECR2, GRAMD2A, IGDCC3, FSTL1, GGTA1, MAP3K4, CLNK, ADORA2A, MAPK8, CRTAC1, C8B, EIF4A2, GOPC, GPR12, LYPD6B, CTNNA1, ZIC3, PTGR1, PLEKHO2, LAMC3, ANKRD60, CFAP53, MYH15, NSFL1C, MYLK4, RBFOX1, TASOR2, R3HCC1L, CA6, RPUSD3, EYA2, ATF7IP2, RAB17, EPAS1, B4GALNT3, ENO4, NTN1, SUSD1, EXOC7, DSCAML1, TMEM233, CLEC3B, COX7A1, ZNF860, ZNF724, CLDN9, OR5T1, UBP1, RUNX1, MOS, RHOC, CHD4, CNTLN, BCL2L14, BUB1, CDIN1, TBC1D22A, LHFPL6, TMEM181, FGF18, LGR5, CST6, ZFP64, MACROH2A2, CBY2, SERPINB9, MACF1, CSNK1E, CCR2, MAGEB2, SCN4B, TNFSF18, ZNF397, CSF1R, ATPSCKMT, VRTN, PFKFB3, EGFLAM, SLC25A19, PFDN4, ECT2, PHLDA1, CAMKK2, PROKR1, NOX4, SLC22A14, RHEBL1, MEIS3, PRICKLE2, THNSL2, NHS, VGLL4, IL4R, AGMO, KBTBD2, COL25A1, ZFYVE19, TAX1BP1, HPS1, GALNT12, TBCA, ZBTB8A, PLPPR1, USP7, OR2A7, PREP, KLF13, ALX1, CACNA2D2, ADRA1A, CCDC93, PIRT, FAM241A, PDE1A, PIP4K2A, KRT9, DCTD, FRMD4A, RANBP3L, ACOX1, LEFTY2, CLEC3A, CEP164, GLRX3, PRRT4, ATP5PD, SLC2A1, SCEL, ZIC4, PMEPA1, LPAR1, GLT1D1, KICS2, S100PBP, PSMD9, AMOTL2, DNAJC1, TMEM200B, CUX1, FNDC5, MYO6, FGF6, ATG5, DTNA, UGT1A4, GOSR2, METTL16, LRRC4C, CDK15, ADGRL4, ADSS2, DAAM1, A4GALT, RORA, NCOA1, VAV3, PSTPIP1, COL16A1, PCDH9, CDCA7L, ACTR3, ABCC1, CST1, PIP4K2B, TRIM2, TBC1D21, KCNG1, FIBCD1, LHX4, FRMD4B, PLXNA2, DPYSL2, MYBPC1, CBLN1, SEZ6L, PALLD, TAFA2, MIXL1, OMP, ADCY5, APBA2, SLC6A5, TBX6, FLOT2, NR2F2, DSG1, TRPS1, TLR5, VANGL1, DYNAP, VIT, CORO2B, CDH12, LCOR, BRWD1, MDFI, SGPP2, KIAA0825, NKAIN2, PTPRZ1, HPGDS, C8orf88, TP53I11, HIRA, SPATA22, ROBO1, RPH3A, WLS, GFRA4, CHMP1B, CASP7, SFR1, NT5C1B, ARID4B, DNAH1, HS6ST1, RPN1, SMOC2, KIF5C, KRR1, BRINP1, THEM4, PAX4, TPO, PDE2A, NAV3, TMEM38B, CNGA3, SLCO3A1, SFRP2, CSMD1, OLFM4, BOC, PCDHGC4, GAPVD1, RASGEF1B, NRP2, STAT3, PACS1, ENOX1, FOXO6, FBXO33, RHCG, CD226, RESF1, MOK, PMAIP1, EIF4ENIF1, AAAS, E2F7, BMPR1B, HAS3, MIDEAS, GABRA6, ITGA6, HOXB3, AFF1, ARHGAP30, RPS6KA3, GJA5, EVX1, TMEM87B, FAM9B, CRABP1, REX1BD, SAE1, GMPR, CPNE8, NGFR, HS3ST4, ZCCHC3, VMA21, TMEM239, EP400, ZFP91, OR13H1, RADX, KYAT1, TMEM131L, RCC2, TBX3, CRISP1, S100A10, FBXW7, CH25H, STIM2, HES1, UNC80, CD247, XPC, TCF20, CDH23, EPB41L1, LDLRAD3, PRR5L, LRRC66, AOPEP, RPL38, CTAG1B, PRAC1, MCTP2, FBLN1, WIPF3, MACROD2, ST3GAL1, LRP4, SLC14A1, TLE2, GPRC5D, TARS1, SLC6A13, BHLHA9, ACSF2, NCAM1, DAPK1, TCF7, GSC, EPHA7, FGF4, CHAC2, ZC3HAV1L, NPR3, SAXO1, CDH2, ZNF236, CYP26A1, SDK2, BMP5, C13orf42, CFLAR, PLS1, LAPTM4B, GYPB, CNTN6, MDFIC, PPP1R13L, NRN1, ANKRD6, CRIPTO, SLC7A9, CDC14A, C5orf63, CRYBG2, ATP9A, DPYSL3, GREB1L, EN1, RRAS2, SNUPN, PPP1R3B, TRIM32, LZTS1, MYCL, ATP6V1H, ZSWIM6, ZNF169, ZNF608, FH, FAM184A, POP5, EXOC2, ADGRL3, RBM22, CDH11, FER, BRD4, ERG, LMNTD1, PPP1R2C, RANBP17, FGF8, EZR, ANP32B, IFNB1, SP9, PRKX, AAR2, MRPS23, CD200, POU4F2, INSM1, CIROZ, OTUD1, ERCC4, SDC1, PDGFB, DRD3, FZD8, ZNF114, ATP12A, ACSM6, IGFBP7, ALDH3A2, IDH2, CDH8, TMEM9, ENPP6, RAPH1, CHST11, AMZ2, ASS1, TPK1, SP3, DNAAF11, TUBA1C, FGD4, RIT2, NUDT2, MAMLD1, ABCC9, ZFHX2, MEI4, SYT1, PLXNA1, TSPAN11, TRIM8, LYRM2, HTR3A, RUNX1T1, CAPZA2, GYPC, LOXHD1, DHX8, ANKRD55, TRIM71, CABLES1, PTPRO, SYNJ1, UBFD1, LIPC, ATR, MEF2C, EPHX1, ZSCAN1, KCTD4, CITED2, RFX8, CD8B2, VGLL3, TANGO6, MSH2, CFAP299, OCIAD2, SHISA2, USP43, FAM174B, SOX18, SLC25A29, JAKMIP2, CORO1C, VASH1, GPC5, BLOC1S2, PGM3, CTIF, DNTT, CCND1, DMAC1, LDB2, PPP1R15B, HSPG2, TBXAS1, DAP, EPHA4, KCTD6, CCDC85A, TUNAR, KIFAP3, UQCRFS1, WASF2, GPR83, LTBP4, MAP3K7, SMKR1, CRIM1, CCDC88C, LOC102723475, FOXB1, CRYBB2, OR6V1, ZBTB17, CDC7, KAZN, LGI1, POF1B, ACVR1, ENC1, SMURF1, HEBP2, ADAR, CIB4, STUM, MEAK7, COTL1, NOD1, HRH2, QRFPR, SMARCA2, CDKN2AIP, EGR4, NAA40, NELFCD, KCTD15, SPOCK3, HHLA2, KIAA1549, RRAGC, RFFL, GABRA2, OTOG, C7orf33, GALNT17, PMP2, JARID2, NEUROG3, UBE2Q1, CCDC57, SMARCB1, XPNPEP1, GATB, FYB2, SNRPN, SHB, DKK1, KCNIP2, PLCB4, ADAMTS17, CAST, JAKMIP1, ENPP2, SH3RF1, CARMIL1, MYBPC2, PRM1, IQGAP2, PRTFDC1, PXDN, GCNT1, SASH1, DCAF13, MRM1, PRNP, STX17, CEL, GRIK3, NOS1AP, KCNS3, GFPT2, LEKR1, RHOH, MEX3B, ASXL2, MTMR2, TMED7-TICAM2, PTBP2, DDX18, DCDC1, GNAI2, DMD, DCLK2, RHOB, PXDNL, COL17A1, DNAH7, POU4F1, LMOD3, WNT7B, FADD, MTMR12, RAB11FIP2, SPAG6, PKD1L1, ESRRG, LINGO1, PAQR8, MSX2, BTG2, LYRM9, LRFN2, MYO18B, SORBS1, RNF133, PEX14, BCAT1, ACVR1C, SP5, ETS2, MAB21L3, ADAMTSL1, SLC24A2, PDHA2, GSTO1, RRBP1, ESRRB, HOXA2, RHOBTB1, CLDN24, NEUROG1, TMSB10, EPHB1, CUEDC1, EVPL, E2F3, RAB11FIP1, GNB4, LUZP2, GPRIN3, CHRM4, BTAF1, RAPGEF4, METTL24, DSTYK, UNC5C, NAT8, CSTA, NLRP1, BRF2, LRCH3, WDR27, ZNF800, ELMO1, AFF3, ST8SIA4, ZC3H11D, DNAJC15, TWIST1, FAM167A, MBP, SORCS2, ACSS1, SYNDIG1L, ST6GAL2, ZNF639, SBK2, GNPDA2, CSK, DHRS7C, ARK2C, SLAMF8, PRKG2, NHSL3, CRHR1, MRPL1, SS18, NTMT1, EYS, ST3GAL2, NMUR2, SAMD4A, DUSP6, CILP, USP1, INPP4A, ARHGEF28, LIMS1, HTR2A, SPACDR, ASPHD2, MYC, FOXI3, CCDC182, IRF1, ARID3A, TMEM100, PRSS56, IMPG2, WSCD2, ISCA2, YARS1, TXN2, SORCS1, NPAS3, LRRC14B, TAS1R2, HS3ST5, GIMAP5, LEMD2, SALL4, CLDN17, PDE9A, TMEM74B, TTC8, ST6GALNAC5, MATCAP2, MTRES1, SLTM, ARID1A, NBAS, PXK, FAM171B, KATNAL1, ADGRB3, CDX2, ARL4A, CACNG3, SLC5A12, NKD2, PABIR1, LDLRAD1, MRPS11, PSD3, TFAP2C, RAP1GAP, CLDN14, ELAVL2, SPMIP5, STK31, COL5A2, SLIT1, KLHL38, TPGS1, ID3, ARHGAP21, ST3GAL4, NT5DC3, MAN1A1, EOGT, NRG2, ARRDC3, ENDOV, NAALADL2, RASL11B, FRMD1, PDE3B, PIP5K1C, IFNG, GFRAL, ZNF536, KRT26, ARHGAP40, GSG1L2, SEC23IP, CACNA1I, CNTN5, GOT2, LHX5, PTPRR, ELAPOR2, NMT2, MSI1, MESP2, SLC6A7, CCL26, EYA4, KMT5B, EXOC1, FST, ZC3H12C, APCDD1, TEX53, EEF2K, PACC1, SLC22A16, CHSY3, ANXA13, PSMA1, CRY1, RGS9BP, FAM204A, RNF4, FRMD3, DDX25, THSD7A, MAGEB16, NAB1, PPP1R12A, GNG10, NPEPL1, TANK, PDGFRA, TPH2, TRIP10, NIPA2, SELL, DACT2, ADCY8, TMEM37, NBEA, LCORL, ZNF496, FGF14, GSTP1, DERL1, CCM2, DCAF4L2, SLITRK2, LRRC20, OPTN, NDRG4, BAHCC1, DGKQ, TNFRSF9, DAB1, NPAS1, MFAP3, ZC4H2, HBP1, PELI2, NMBR, GCNT2, ITGB1, ITPRIPL2, OR9Q1, ANKFN1, DMBX1, GPR39, FSHR, ASF1B, TNFAIP8, CRYM, AMN, ZNF670, EPB41L4A, EDAR, TRIO, NIPAL2, CDK20, CALB1, ABCD4, TFAP2B, ZNF814, APLNR, SEMA3E, KIAA1614, RETREG1, PODXL, ITPR2, TMEM260, CEP120, BCL9, WDR72, CDH26, AFF2, SVEP1, DUSP26, TXNDC5, H1-1, GALNT10, NECTIN1, CPD, NUP210, CADPS, HAAO, COX11, TAC4, SLC32A1, DENND1B, HAS2, KDM2B, SLC39A8, NEK7, MSGN1, LEFTY1, GRID2, SH3TC2, BNIP3, ETV6, MYH11, EML4, CCNT2, CHST9, NOTCH4, VARS2, SERTAD4, SGCD, PKDCC, SPECC1L, INSC, WNT4, MYO5C, OTX2, MMP23B, RGS6, PTPRG, FAM3C, JUND, AACS, DYNC1LI1, KCNMB2, GRK3, SMIM21, MSRB3, CHL1, NDFIP1, TGIF2LX, SLC35G1, MYOD1, ANGPTL2, DNAJB5, EIF3M, SUPT20HL1, BEX3, SLITRK1, ACOT12, PINX1, RAI1, RPAIN, MOGAT1, SLC38A8, ZNF649, FAT1, NXNL2, MC1R, SLC6A6, SLC2A14, CSF3R, CUL1, SPHKAP, HOPX, GIP, ABCA1, TYW5, MAP3K8, GRM4, PLXNC1, SLC35F3, TSPEAR, TSPAN18, TMC7, SERP2, EPHB3, MEPE, PTPN2, THSD7B, VAT1L, PLEK, CCDC174, LRRTM1, MATN2, LARGE1, CDKL1, EYA1, CMKLR1, KMT2D, PAQR3, HES7, SRXN1, TMEM59L, FLRT3, SPACA9, RAB11FIP3, LURAP1L, DMBT1, ARHGAP36, ZNF831, SDK1, ZAP70, SOX10, USP46, NELL2, INHBA, NLGN1, FOXI1, TMEM158, SP7, LEF1, COL23A1, YTHDC2, LIMCH1, C14orf93, SMARCA1, NKX2-3, MYCT1, PARVB, CEP290, ZBTB10, SALL3, CRYZL2P-SEC16B, HEATR5B, MED4, DEFB132, BEGAIN, MRC2, EPRS1, KIF2B, TLE3, C17orf113, APOL3, PLSCR4, KCNA5, NXPH2, TTLL5, TJP2, TFAP2A, CASC3, NKX2-5, PHACTR1, B3GNT5, PNPLA1, VOPP1, CYBRD1, CPXCR1, CSNK1G3, GCLC, RALB, BARHL2, DSC3, AP4E1, RAB18, KCNQ3, TRMU, SERINC5, UNCX, RAB27A, SRSF6, RALGAPA2, SLC9A9, SEC22A, DISP3, F13A1, SH3RF3, PARD3, MAGEC2, KIF4B, GPAM, LRP6, ANKRD46, HNRNPAB, ZFX, LMX1B, INPP4B, ITIH5, SH2B3, EDNRB, SLC7A14, ZNF423, PDK1, OSBPL5, CYP1A1, AFAP1L2, SHISA5, ADAMTS16, HAND1, TSGA10, DMRT2, ONECUT1, EBF2, HIGD1A, ZNF703, EMC6, SCOC, RELL1, CYP2S1, SMIM23, CCDC63, PKD1L3, DAOA, TTYH2, MAGI3, VIP, ZNF816, FGGY, DYRK1A, FMO4, B4GALT5, HK1, SLC16A12, AIRIM, STK24, NEDD4L, PPARGC1A, IL17RD, PAPPA, NDRG3, C6, ATG7, SPIN1, SKOR1, KANK2, ANKRD13A, SLAMF1, E2F6, CCN2, MYF5, ALPP, CFAP46, ZNF518B, ZNF596, TLE1, DCTN6, MSANTD1, NPVF, TRABD2A, CSF1, OPTC, AKIRIN1, PRDM14, PLB1, MTA3, LTBP2, TNS4, SLC25A51, PPP1R16A, MDN1, TENM3, SMAD5, C1orf21, MSH6, AMOTL1, CELF4, SLC30A8, ZNF717, PARD3B, FSCN1, KCTD16, MAST2, INSYN1, TENM4, GXYLT1, SERPIND1, TMEM132D, EPC1, ICOS, MYL10, SH2B2, ACSS3, RBBP6, UNC13C, ZNF664, INSYN2B, RHBDD2, LIMA1, ETS1, FOLH1, ST6GAL1, RAD51C, SPMIP9, PARP11, GAS2L1, ASAP2, BMPER, MTNR1A, PHF14, LRRC75A, ARL14, MECOM, C22orf42, ROR2, PSMB1, FZD2, VENTX, TNIK, MED30, MGAT4A, AASDH, CDC14C, ZNF532, METAP2, MTUS1, SPO11, OLFML3, SCML4, PYGO1, MCHR2, SEC24C, FAM163A, FAT3, NUAK2, TRIM29, TAAR2, ATOH1, UBE2E1, RHOT1, ATP5MC2, PAX7, FNBP1L, PPP1R17, ARHGEF7, LRIG1, LYZL4, NLGN4Y, PPM1H, CBLB, KIF21B, LCLAT1, SPRY1, DDX52, CD300E, NRBP1, NSMAF, CDH22, SPMIP10, FBP1, NEFL, BCOR, NDST1, ADAMTS9, CTDSPL, ANXA2R, CNTN4, ZKSCAN2, XPO4, GORASP2, CAMK1D, ACAA2, TMEM222, TAB2, PRSS54, TREH, FBXL17, SULF2, PRKD1, CRACD, BPIFB2, CAND1, KCNJ5, CDYL, ODAD2, HMGA2, TMEM270, LINGO2, MCEE, TBC1D19, NFASC, REV1, CHD1L, COL13A1, TRABD2B, BET1, ANXA1, ITGB2, JMJD1C, ADGRL1, TRMT2B, GJC3, CLIC5, CBR4, COMMD7, RYBP, TMEM132E, CDCA2, BCL2, TRPM1, KCNJ12, GRIK4, ENTHD1, RFX4, RNF24, S1PR3, AP4S1, PET117, RAB2A, FAM149A, DBN1, HGD, EOMES, ODF4, LIN28A, RPS14, SMARCD3, AGFG2, RGS9, GLIS3, RSPH1, FKBP1A, MICALL2, GMEB1, FGF19, TCF7L2, SLX4IP, MMS22L, KCNG3, SOD3, ROR1, EXT1, SLC7A5, SLC6A15, RBM26, EPS15L1, RNASE1, GMCL2, SRC, KCNH8, PTCHD1, EBF3, GAREM1, RAP1GDS1, CYB5A, OLIG3, NANOS1, ARHGEF15, TOB1, DNM1L, IGF2BP3, SPATA19, DHFR2, RASA3, KMT5A, TP53TG5, SRD5A3, PTEN, SPDL1, TSSK4, MTCL1, LHFPL2, ABHD10, KDM1B, SAMD5, BICD1, MINAR1, HMGB4, SLC4A2, DYNC1H1, CALCR, FGFR2, PRDX5, COL4A2, CXCR5, ATG10, FMN2, GBX2, DDX10, PDZRN3, FGG, RHOU, GABRB1, NOVA1, ENAH, PRIMA1, ARV1, NECTIN2, SYNPO, TSPAN9, GLB1L2, ME3, LBX2, GSN, YWHAZ, CSMD2, RAD54L2, GATAD2A, RAB3IP, SLC29A2, CFAP61, SOX2, NKD1, CAMKMT, PIGM, TFRC, CYP2D7, KCNH5, ADAM29, CD8A, FAM222A, CCND2, CDK18, UMODL1, DCLK1, DSE, NPL, MAP9, SH3PXD2A, UBAP2, CCDC192, ETNK2, SUN5, TACC1, SEMA3A, MAGEF1, KCNQ4, KLHL29, TBX22, FGF17, CER1, FANCF, TRIP4, APPL2, RHBDL3, DACH1, C6orf141, UBTF, UTRN, STIL, MSL1, RBM8A, H3Y1, TRPC7, CHRNB4, CCDC90B, C3orf80, TIPE3, DACT1, MC4R, SREK1IP1, CRTAM, NCR1, MMRN1, PRR16, MYO1B, OPCML, GPM6A, RGMB, MAML3, VSTM2L, SH2D6, SLCO4C1, MKX, EFNB1, SEL1L, SORBS3, GLCCI1, KLHL32, RGS17, TRMT9B, CAVIN4, DDIT4, PCARE, FGD3, ZNRF2, ENHO, TESC, IL20RB, ARMH3, SP4, GPATCH2L, CCBE1, DOCK2, KBTBD8, SFT2D1, LMBRD1, RIN2, BLOC1S6, DTNBP1, PTPRD, COX18, ALPG, SOX14, PARD6B, WWOX, SFSWAP, KHDRBS3, SPTBN1, MRPS30, RNF220, ACACB, CNTFR, OTX1, PDE1B, SPG7, SLC38A11, GNPNAT1, NOG, PRR23E, VPS37B, ANKRD34B, WNT8B, INPP5F, HACE1, MPRIP, CHODL, INSIG1, SPANXN1, GLS, MRPL32, CDKN2C, DGKI, AHDC1, IQSEC1, SMIM30, GLIS1, PKM, ROBO3, PCDHGC5, CSTF2, LYSMD4, SPATA31D1, SATB1, ERMN, MIOS, GPR161, ZBTB44, SH2D4A, PCDH20, C9orf72, DAXX, SBNO2, SLC2A9, POLQ, TAAR8, GABRG2, NPBWR1, FNDC3A, SRP9, TAS2R1, PRAG1, TBXT, TENM2, TKT, NUP35, ELK4, PIPOX, STXBP6, FIBIN, CDX1, FHIP1A, RTTN, ETV4, FHIT, NAA60, SNX16, PEMT, SMAD3, OSBPL3, PTGDR, CFAP92, TSC22D3, ADRA2C, ACTN4, CDK1, FBXL7, TBC1D14, DAPL1, ASGR2, PARVG, ZNF804B, ZYG11A, NRIP1, MYO18A, PTPN1, JADE2, RPS29, LARGE2, SERHL2, ATP8A1, MAP2K7, SLC25A13, DLC1, LAMA1, CA3, EN2, TANC1, PSAT1, ATP1A4, PALM2AKAP2, ARF1, MYLIP, STPG4, PRDM1, DKC1, ACIN1, CTCFL, MACROH2A1, SERPINE2, GRIP1, DUSP5, AGTPBP1, CIC, SARAF, KLF7, CAMK2G, FLNB, MESP1, MAP3K14, TGFBR3, TRIB2, GATA6, C16orf82, TNRC18, CRB3, BEND2, AGO2, IFT56, SLC44A2, GLDC, LRRN3, HTATIP2, PTP4A1, CPN1, ZNF385D, TEKTL1, STON2, RYR3, EXOC6, SFRP1, DTX1, CFAP69, PPP4R3A, LRRC32, PRUNE2, DBX1, NTMT2
